Paper: PMC12323069
Source: Rummagene, which extracts columns of genes from supplementary tables. Genes are given as human symbols even where the study used another organism, and not in the table's order.

Column: 12920_2025_Article_2159.nxml-Table_1-ABL1
Genes (40): ACVR1B AKT1 AKT2 AKT3 ALK ALOX12B AMER1 APC APCDD1 AR ARAF ARFRP1 ARID1B ARID2 ASXL1 ATM ATR ATRX AURKA AURKB AXIN1 AXL B2M BACH1 BAP1 BARD1 BCL2 BCL2L2 BCL6 BCOR BCORL1 BCR BLM BRAF BRCA1 BRCA2 BRIP1 BTG1 BTK EMSY

Column: 12920_2025_Article_2159.nxml-Table_1-CARD11
Genes (35): CASP8 CBFB CBL CCND1 CCND2 CCND3 CCNE1 CD79B CDC73 CDH1 CDK12 CDK4 CDK6 CDK8 CDKN1B CDKN2B CEBPA CHEK1 CHEK2 CHUK CIC CRBN CREBBP CRKL CRLF2 CSF1R CTCF CTNNA1 CTNNB1 CUL4B CUX1 CYLD CYP2D6 DAXX DDR2

Column: 12920_2025_Article_2159.nxml-Table_1-DIS3
Genes (39): DNMT1 DOT1L DPYD EGFR ELF3 EP300 EPHA3 EPHA5 EPHB1 EPOR ERBB2 ERBB3 ERBB4 ERG ESR1 ETV1 ETV4 ETV5 ETV6 EWSR1 EZH2 FANCA FANCC FANCD2 FANCE FANCF FANCG FANCI FANCL FANCM FAT3 FBXW7 FGF10 FGF14 FGF19 FGF23 FGF3 FGF4 FGF6

Column: 12920_2025_Article_2159.nxml-Table_1-FGF7
Genes (37): ADGRA2 FGFR1 FGFR2 FGFR3 FGFR4 FLT1 FLT3 FLT4 FOXL2 FUBP1 GATA1 GATA2 GATA3 GID4 GNA11 GNA13 GNAQ GNAS GSK3B H3C2 HGF HLA-A HLA-B HLA-C HRAS IDH1 IDH2 IGF1 IGF1R IGF2 IGF2R IKZF1 IL7R INHBA IRF4 IRS2 JAK1

Column: 12920_2025_Article_2159.nxml-Table_1-JAK2
Genes (29): JAK3 JUN KDR KEAP1 KIT KLF4 KLHL6 KMT2D KRAS LMO1 LRP1B MAML1 MAPK1 MCL1 MDM2 MDM4 MED12 MEF2B MEN1 MET MITF MLH1 MPL MSH2 MSH6 MTHFR MTOR MUTYH MYC

Column: 12920_2025_Article_2159.nxml-Table_1-MYCL
Genes (37): MYCN MYD88 NBN NCOA3 NCOR1 NF1 NF2 NFE2L2 NFKBIA NKX2-1 NOTCH1 NOTCH2 NOTCH3 NOTCH4 NPM1 NRAS NSD1 NTRK1 NTRK2 NTRK3 NUP93 PAK3 PAK5 PALB2 PARP1 PARP2 PARP3 PARP4 PAX5 PBRM1 PDGFRA PDGFRB PGK1 PHF6 PIK3R1 PIK3R2 PMS2

Column: 12920_2025_Article_2159.nxml-Table_1-PNRC1
Genes (37): PRDM1 PRKDC PRSS8 PTCH1 PTEN PTPN11 RAD50 RAD51 RAD51B RAD51D RAD52 RAD54L RAF1 RARA RB1 REL RET RICTOR RNF43 ROS1 RPA1 RPTOR RUNX1 SETBP1 SETD2 SF3B1 SH2B3 SKP2 SMAD2 SMAD3 SMAD4 SMARCA4 SMARCB1 SMARCD1 SMO SOCS1 SOX10

Column: 12920_2025_Article_2159.nxml-Table_1-SOX2
Genes (36): CCN6 RBM15 SOX9 SPOP SRC SRSF2 STAG2 STAT1 STAT3 STAT4 STK11 SUFU SYK TBX3 TET2 TGFBR2 TIPARP TMPRSS2 TNFAIP3 TNFRSF14 TOP1 TP53 TPMT TRAF7 TRRAP TSC1 TSC2 TSHR TYMS VHL WT1 XPO1 XRCC1 XRCC3 ZNF217 ZNF703

Column: 12920_2025_Article_2159.nxml-Table_4-Gene
Genes (5): DPYD KIT MTHFR TP53 XRCC1
